Gene lists read by software from the paper's tables and supplementary files (Rummagene). Names were converted to human gene symbols, whatever the organism studied; row order is not kept.

Genes (5): COL1A1, COL1A2, FN1, GAPDH, PTK2
Column: main.nxml--Genes
Caption: ​s. GAPDH was used as the endogenous control. The primer sequences are listed in **Table 1**  Primers of tested genes by quantitative polymerase chain reaction (qPCR)GAPDHCOL1A1COL1A2FAKFN

Paper: PMC9420385
